Source: Rummagene, which extracts columns of genes from supplementary tables. Genes are given as human symbols even where the study used another organism, and not in the table's order.

Genes (13): ATG7, BECN1, FOXO3, HSPA5, IL10, MAP1LC3B, NDUFS1, RPLP0, SIRT1, SIRT3, SOD2, TFAM, ULK1
Column: ijms-26-05339.nxml-Table_2-Gene

Paper: PMC12154023
